Gene lists read by software from the paper's tables and supplementary files (Rummagene). Names were converted to human gene symbols, whatever the organism studied; row order is not kept.

Genes (265): AGFG2 ANGPTL4 ANKRD37 ANKUB1 ANO2 ARC AREG ARF4 ARG2 ARHGAP23 ARID5A ARTN ATF3 ATP1B3 ATP6V0A4 AVPI1 BCL10 BCL3 BCL6 BHLHE40 BTBD16 BTBD19 BTG2 C9orf153 C9orf72 CAPN13 CASP9 CASS4 CBARP CBR3 CBX4 CBX8 CCN1 CCN2 CCNL1 CD55 CEBPD CFAP210 CIMIP6 CNN2 COL1A1 CREB5 CREM CRISPLD2 CSRNP1 CXCL1 CXCL8 CYGB CYSTM1 DAPK3 DDX27 DLGAP1 DMP1 DNAJB2 DOK7 DUSP1 DUSP2 DUSP4 DUSP5 DUSP8 EDN1 EGR1 EGR2 EGR3 ELAPOR1 ELF3 ELL2 EPHA2 ERRFI1 F3 FERMT2 FGFBP1 FHL2 FNDC4 FOS FOSB FOSL1 FOSL2 FOXC1 FRZB GADD45A GADD45B GBP3 GCNA GDF15 GDF5 GEM GJC2 GLA GLIPR1 GNRH1 GPR20 GPR3 GPRC5A GPRC5C GUK1 GVQW3 GZF1 H3-3A HBEGF HERPUD1 HES4 HOMER1 HOXD3 ID1 ID2 IER2 IER3 IFFO2 IFRD1 ING1 INSIG1 IQCJ-SCHIP1 IRF2BP2 ISG15 ISG20 ISL2 ITPKC ITPRIP JAG1 JUN JUNB JUND KCNK1 KIFC1 KLF10 KLF2 KLF4 KLF5 KLF6 KLRG2 KRT80 KRT86 LAG3 LAMB3 LATS2 LCP1 LDB3 LDLR LIF LIMS2 LMCD1 LMTK1 LONRF2 MAFF MAFK MAP2K3 MAP3K14 MAP3K8 MCL1 MEF2D MIDEAS MIDN MN1 MSRB3 MT1E MT2A MYADM MYH9 MYL9 MYO1E NAMPT NANOS3 NCEH1 NDUFC2-KCTD14 NECTIN2 NFIL3 NFKBID NPC1 NR4A1 NR4A2 NR4A3 NT5E NUAK2 NXNL2 OASL ONECUT1 PARD6B PDE10A PDGFB PDLIM3 PER1 PLAU PLAUR PLK2 PLK3 PMAIP1 PMEPA1 PPP1R15A PRDM8 PTGER4 PTP4A1 QPCTL RAB9A RCAN1 RDM1 REL RGS2 RHEB RHOB RND3 RNF223 RPS10-NUDT3 SEC14L2 SELENOK SERPINE1 SERTAD3 SIAH2 SIDT2 SLC10A3 SLC16A6 SLC25A25 SLC25A4 SLC2A3 SLC45A1 SNAI1 SOWAHC SPAG4 SPATA2L SRF SYAP1 SYTL3 TACSTD2 TAGLN TBC1D24 TBX18 TENT5B TEX14 THAP2 THAP8 THBS1 THBS4 TIPARP TMEM198 TMEM40 TNFAIP1 TNFSF9 TNNC1 TNS4 TOB1 TPM4 TRAPPC5 TRIB1 TRIM39 TSC22D2 TSC22D3 TUBA4A TUBB2A TUFT1 UBALD1 UPP2 URGCP USP2 USP36 VCL VGF VMP1 VPS37B WDR1 WEE1 ZC3H12A ZFP36 ZMYND12 ZSCAN12 ZYX
Column: 41467_2024_49905_MOESM4_ESM.xlsx-RNA-Seq-Gene_Name

Genes (16): ATF3 CCN1 CCN2 DUSP1 DUSP2 DUSP5 EDN1 EGR2 EGR3 FOS FOSB JUN NR4A1 NR4A2 NR4A3 THBS1
Column: 41467_2024_49905_MOESM4_ESM.xlsx-RNA-Seq-16-fold; 41467_2024_49905_MOESM6_ESM.xlsx-Supplementary_Figure_4A-Unnamed_0; 41467_2024_49905_MOESM6_ESM.xlsx-Supplementary_Figure_4B-Unnamed_0; 41467_2024_49905_MOESM6_ESM.xlsx-Supplementary_Figure_4C-Unnamed_0

Genes (34): ANKRD37 ARC ATF3 AVPI1 BHLHE40 CCN1 CCN2 CSRNP1 CXCL8 DUSP1 DUSP2 DUSP5 DUSP8 EDN1 EGR1 EGR2 EGR3 ELL2 FOS FOSB GADD45B GEM JUN JUNB KRT80 LONRF2 MAFF NR4A1 NR4A2 NR4A3 NUAK2 THBS1 TUFT1 ZFP36
Column: 41467_2024_49905_MOESM4_ESM.xlsx-RNA-Seq-8-fold

Genes (69): ANGPTL4 ANKRD37 ARC AREG ATF3 AVPI1 BHLHE40 BTG2 CAPN13 CASP9 CBX4 CCN1 CCN2 CD55 COL1A1 CSRNP1 CXCL8 DUSP1 DUSP2 DUSP4 DUSP5 DUSP8 EDN1 EGR1 EGR2 EGR3 ELL2 FOS FOSB FOSL1 FOSL2 GADD45B GDF15 GEM GLIPR1 GPR3 GPRC5A IER2 IFFO2 IQCJ-SCHIP1 ISG15 JUN JUNB KLF2 KLF4 KLF6 KRT80 KRT86 LDB3 LMCD1 LONRF2 MAFF MYL9 NR4A1 NR4A2 NR4A3 NUAK2 OASL PDLIM3 PLAU PTGER4 SERPINE1 SLC2A3 SRF TBX18 TENT5B THBS1 TUFT1 ZFP36
Column: 41467_2024_49905_MOESM4_ESM.xlsx-RNA-Seq-4-fold; 41467_2024_49905_MOESM6_ESM.xlsx-Figure_2C-Unnamed_0; 41467_2024_49905_MOESM6_ESM.xlsx-Figure_2D-Unnamed_0; 41467_2024_49905_MOESM6_ESM.xlsx-Supplementary_Figure_2B-Unnamed_0; 41467_2024_49905_MOESM6_ESM.xlsx-Figure_3C-Unnamed_0; and 11 more

Genes (235): AGFG2 ANGPTL4 ANKRD37 ANO2 ARC AREG ARF4 ARG2 ARHGAP23 ARID5A ARTN ATF3 ATP1B3 ATP6V0A4 AVPI1 BCL10 BCL3 BCL6 BHLHE40 BTBD19 BTG2 C9orf72 CAPN13 CASP9 CBARP CBR3 CBX4 CBX8 CCN1 CCN2 CCNL1 CD55 CEBPD CFAP210 CNN2 COL1A1 CREB5 CREM CRISPLD2 CSRNP1 CXCL1 CXCL8 CYSTM1 DAPK3 DDX27 DLGAP1 DMP1 DNAJB2 DOK7 DUSP1 DUSP2 DUSP4 DUSP5 DUSP8 EDN1 EGR1 EGR2 EGR3 ELAPOR1 ELF3 ELL2 EPHA2 ERRFI1 F3 FERMT2 FGFBP1 FHL2 FNDC4 FOS FOSB FOSL1 FOSL2 FOXC1 GADD45A GADD45B GDF15 GEM GJC2 GLA GLIPR1 GPR20 GPR3 GPRC5A GPRC5C GUK1 GZF1 HBEGF HERPUD1 HES4 HOMER1 ID1 ID2 IER2 IER3 IFFO2 IFRD1 ING1 INSIG1 IQCJ-SCHIP1 IRF2BP2 ISG15 ISG20 ISL2 ITPKC ITPRIP JAG1 JUN JUNB JUND KCNK1 KIFC1 KLF10 KLF2 KLF4 KLF5 KLF6 KRT80 KRT86 LAG3 LAMB3 LATS2 LCP1 LDB3 LDLR LIF LIMS2 LMCD1 LMTK1 LONRF2 MAFF MAFK MAP2K3 MAP3K14 MAP3K8 MCL1 MEF2D MIDEAS MIDN MN1 MSRB3 MT1E MT2A MYADM MYH9 MYL9 MYO1E NAMPT NANOS3 NCEH1 NECTIN2 NFIL3 NFKBID NPC1 NR4A1 NR4A2 NR4A3 NT5E NUAK2 OASL PARD6B PDE10A PDGFB PDLIM3 PER1 PLAU PLAUR PLK2 PLK3 PMAIP1 PMEPA1 PPP1R15A PTGER4 PTP4A1 QPCTL RAB9A RCAN1 REL RGS2 RHEB RHOB RND3 RNF223 SEC14L2 SELENOK SERPINE1 SERTAD3 SIAH2 SIDT2 SLC10A3 SLC16A6 SLC25A25 SLC25A4 SLC2A3 SLC45A1 SNAI1 SOWAHC SPAG4 SPATA2L SRF SYAP1 SYTL3 TACSTD2 TAGLN TBX18 TENT5B TEX14 THBS1 TIPARP TMEM198 TMEM40 TNFAIP1 TNFSF9 TNNC1 TNS4 TOB1 TPM4 TRIB1 TRIM39 TSC22D2 TSC22D3 TUBA4A TUBB2A TUFT1 UBALD1 USP2 USP36 VCL VGF VMP1 VPS37B WDR1 WEE1 ZC3H12A ZFP36 ZYX
Column: 41467_2024_49905_MOESM4_ESM.xlsx-RNA-Seq-2-fold

Genes (297): ABCA1 ABCA10 ABCA4 ACSBG1 ACTA2 ACVR1C ADAMTS16 ADAP1 ADCY5 ALOX5 AMOTL2 ANKRD2 ANKRD23 ANKRD45 ANO2 ANXA10 AP3S1 APBA1 AQP3 ARID5B ARMCX4 ART5 ARTN ASB9 ASNS ATF3 ATF7IP ATOH8 ATP13A4 B3GNT9 BCAR3 BCL11A BEAN1 BHLHA15 BTBD16 BTG2 C19orf81 C1QTNF8 C1orf116 C8orf88 CA3 CACNA1C CACNA2D3 CALB2 CC2D2B CCDC170 CCDC22 CCDC30 CCDC85A CCN1 CCNB3 CD36 CDK5 CEBPB CEBPD CETN2 CFAP221 CHRD CHST2 CLCF1 CLIC2 CLIP4 CNPY4 CNTN1 CORO2B COX16 CPA4 CREB5 CRPPA CSAG3 CSMD2 CSRNP1 CXXC4 DACT1 DDIT3 DDX25 DHRS2 DNAI1 DNAJC28 DOK7 DRD4 DSC3 DUSP5 DUSP8 ECH1 EFCC1 EGR1 EGR3 ERG ERRFI1 ETV7 F3 FAM229B FAM86B2 FAT4 FBXL22 FBXO24 FEN1 FGF9 FKBP7 FMN1 FOSB FOSL1 FZD1 GADD45B GALNT16 GAS2 GCNT2 GIPC2 GJB3 GLDN GLIPR1 GPR15 GPR19 GPR87 GPRC5A GRID2 GRIK2 GSTT2B H2AJ H2BC13 H3-5 H3C10 H4C11 HAS3 HCLS1 HCN1 HFM1 HLA-DQB1 HMCN1 HOXA9 IFIT1 IFIT2 IGF2BP1 IL21R IMPG2 INPP5D ITGA11 ITGBL1 JAKMIP1 JUN KCNB1 KCNN3 KIF12 KIF4B KLF2 KREMEN2 KRT80 KRT86 LAGE3 LAMB3 LDB3 LEAP2 LONRF2 LRRC4B LRRC66 LRRD1 LRRIQ3 LYPD3 MAFF MAGEE1 MAN1A1 MAP1A MAP1LC3B MAP2K6 MAP7D2 MGLL MICAL2 MISP3 MLLT3 MPP4 MUC13 MUC22 MYRFL NCALD NEB NOS1 NPIPB13 NR4A1 NRP1 NT5E NTN5 NTRK1 NXPH1 OPRL1 OVGP1 P2RX7 PADI3 PAMR1 PARVG PATL2 PBX1 PCDH19 PCP4 PDE10A PDK4 PDLIM2 PEG10 PHOSPHO1 PIH1D2 PIP5K1B PLEKHN1 PNPLA1 PNRC1 PPM1N PRAF2 PRICKLE1 PROCA1 PROS1 PRR19 PRR36 PTCHD4 PTGER2 PTGES3L-AARSD1 RAG1 RAPSN RBBP8NL RGS6 RHOU RNASEL RNF128 ROBO2 RPEL1 RPH3A RRAGC SAMD11 SAMD5 SAP30 SAXO1 SAXO4 SCARF1 SDC4 SEC14L5 SEC16B SEMA3A SEPTIN4 SESN3 SH2D3A SHB SLC1A4 SLC26A4 SLC26A7 SLC2A12 SLC35A1 SLC4A10 SLC4A4 SLC7A8 SLC9A9 SLC9C1 SLIT1 SMIM36 SMKR1 SMPX SNPH SNX22 SPARCL1 SPATA18 SPOCK3 SPTSSB SRMS SSC5D STAT4 SUN3 TACSTD2 TBPL2 TCN2 TERB1 THSD1 TIGD7 TINCR TMEM102 TMEM163 TMEM59L TMIE TMT1A TNFRSF19 TNS4 TP53INP1 TPBG TRIB3 TRIM45 TRIM54 TRPV2 TRPV4 TSC22D3 TTLL9 UPP1 VSIR YPEL1 ZBBX ZNF266 ZNF274 ZNF530 ZNF562 ZNF585B ZNF843 ZNF90
Column: 41467_2024_49905_MOESM4_ESM.xlsx-TT-Seq-Gene_Name

Genes (167): ACSF3 ACTL8 ADAT2 ALG10B ANKRD46 APOA1 ATF7IP2 ATP13A4 ATP8B1 ATR AURKAIP1 AXIN2 B4GALT7 BCL9 BHLHE40 BRIP1 BRWD1 BSDC1 C17orf75 CASC3 CC2D1A CCDC59 CCDC88A CCDC97 CDC50A CDK5RAP1 CENPV CEP72 CEP85 CIMIP5 COMMD2 COX16 CYP1B1 DCP1A DEGS2 DMAP1 DPY19L4 DSTYK DTWD1 EFCAB7 EIF2D ENPP3 ENTREP2 EPCIP EXD3 FAAH FAM227B FASTKD5 FHIP2A GNG4 GRHL3 GSTCD GTF3C3 HEXD HRCT1 HTR5A HUS1 IFT88 IGHMBP2 INTS12 INTS15 INTS2 ITGB3BP JRK KATNBL1 KCNT1 KCTD10 KLHDC9 KMT2A LMX1B LRP6 LRRC49 M1AP MACF1 MED23 METTL15 METTL25 MISP MKRN3 MNAT1 MRPL48 MRPS31 MTF2 N4BP2L2 NBN NDUFS7 NHLRC3 NKAPD1 NME1 NOS3 NOXA1 NSFL1C NUDCD1 NUF2 OPA1 OR10H4 PAXBP1 PCNX1 PDK1 PEX3 PIGL PIH1D2 PLA2G7 PLEKHM3 PROSER1 PSCA PSMF1 RAD54L2 RAPGEF1 RBBP5 RBBP8 RBBP8NL RBM45 RGS5 RHOXF1 RRBP1 RTTN RYR1 SBF2 SERPINA3 SKIL SLC35A3 SLC39A3 SMARCD2 SMIM8 SNX19 SPOCD1 SRFBP1 SRRM3 SSBP1 STX16 STX18 SYT7 TBCE TINCR TOP3B TPRG1 TRIM28 TTC4 TTI2 TTLL12 UBC UBE3B UBOX5 UNC5A USP30 UTRN VPS36 VPS51 VTI1A VWA8 WDR11 WDR25 WEE2 XTBD1 YPEL3 ZBTB39 ZCCHC4 ZDHHC6 ZKSCAN2 ZNF280B ZNF34 ZNF341 ZNF562 ZNF609 ZNF76 ZSCAN32
Column: 41467_2024_49905_MOESM6_ESM.xlsx-Supplementary_Figure_2C-Unnamed_0

Paper: PMC11245487
